Paper: PMC10247433
Gene lists read by software from the paper's tables and supplementary files (Rummagene). Names were converted to human gene symbols, whatever the organism studied; row order is not kept.

Column: v1.xml-Extended_Data_Table_1-Human
Genes (172): ADAM15, ANPEP, ANXA3, ANXA4, APP, ARG1, ARG2, ATF3, ATP6V0C, BASP1, BATF3, BCL2A1, C4A, CAV1, CAVIN1, CCL11, CCL17, CCL2, CCL22, CCL24, CCL3, CCL7, CCR1, CCR4, CCR8, CD24, CD300C, CD63, CDC42EP4, CFH, CISH, CLEC4C, CLEC4D, CLIC4, CLU, COL6A1, COX17, CRABP2, CREG1, CRELD2, CSF2, CSF2RA, CST3, CSTB, CTSH, CTSZ, CX3CR1, CXCL16, CXCL3, CXCL6, CYP11A1, CYP4F2, DOHH, DSTN, ECE1, EGFL7, EIF4EBP1, EMP2, FABP5, FAM110A, FKBP11, FKBP2, FTL, G0S2, GABARAPL1, GALK1, GCM1, GCSH, GPX3, GSN, GSTM5, GZMB, HAVCR2, HDC, HK2, HLF, HMGN3, HPGD, HSPB1, HSPE1, IDI2, IER3, IFI30, IFITM3, IGFBP7, IL10, IL13, IL1R2, IL33R, IL4, IL5, IL9, KCTD14, LAT2, LCN2, LGMN, LITAF, MANF, MAP3K8, MARCKS, MCFD2, MGLL, MGP, MGST1, MIF, MRPL12, MRPL36, MRTO4, MT1G, MT2A, MYO1E, NCS1, NDUFC2, NEK6, NHERF2, NHP2, NIPA2, NKAIN1, NLRP3, NME1, NRGN, NUCB2, NUPR1, OLR1, PDZK1IP1, PERP, PHLDA1, PLA2G7, PLD4, PLIN2, PLK2, PPARG, PPIC, PTH, PXDC1, RAI14, RETNLB, RGL1, RPS27L, S100A1, S100A8, SAP30, SDC1, SEC61B, SEC61G, SEMA7A, SERPINA1, SLC15A3, SPI1, SV2C, TFEC, THBD, THBS1, TIMM13, TIMP1, TMEM220, TNFSF10, TNIP3, TRMT1, TRMT61A, TUBB2A, TUBB6, TXNDC17, UQCC2, UQCR10, UQCR11, VAT1, VCAM1, YBX3, YIF1A, ZBTB32, ZEB2
